Paper: PMC9038168
Gene lists read by software from the paper's tables and supplementary files (Rummagene). Names were converted to human gene symbols, whatever the organism studied; row order is not kept.

Column: v1.xml-Table_1-Gene
Genes (8): PTPN12, ACP1, PTPRG, PTPN6, PTPN4, PTPRS, PTPN11, PTPN1
